Source: Rummagene, which extracts columns of genes from supplementary tables. Genes are given as human symbols even where the study used another organism, and not in the table's order.

Genes (15): HNF1A TOX GZMA PTPRC CD4 CD274 CX3CR1 CD19 FOXP3 LAG3 ICOS CCR2 SELL MRC1 CD44
Column: KONI_A_2395067_SM8026.docx-1-Fluorophore

Paper: PMC11346538
